Paper: PMC9338292 (part 1 of 7)
Gene lists read by software from the paper's tables and supplementary files (Rummagene). Names were converted to human gene symbols, whatever the organism studied; row order is not kept.

Column: 41467_2022_32098_MOESM13_ESM.xlsx-Fig1b-Cluster_I_Genes; 41467_2022_32098_MOESM4_ESM.xlsx-Sheet1-Supplementary_Data1_Clusters_of_genes_differentially_expressed_during_epidermal_differentiation
Caption: (calcium-induced differentiation, day 4) primary human keratinocytes. These keratinocytes were differentiated by seeding at **1**  Supplementary Data 1
Genes (206): ABHD5, ADM, AHNAK2, ALS2CL, ANXA1, ARF6, ARL15, ARL4D, ARRDC3, ATF3, ATF4, AVPI1, B2M, BKGD, BTG1, BTG2, C17orf107, C19orf33, C8orf82, CBX4, CD24, CD68, CDKN1A, CDKN2AIP, CEBPA, CEBPB, CEBPD, CEBPG, CES2, CHAC1, CHMP1B, CIMAP1B, CITED2, CLDN1, CLDN4, CPEB2, CSNK1A1, CSRNP2, CSTA, CYB5R1, DAPP1, DDIT3, DDIT4, DENND2C, DMKN, DSC3, DSG3, DSP, DUSP1, DUSP14, DUSP2, DYNLL1, EGR1, EGR2, EGR3, ELOB, EPGN, EPPK1, ETS2, FABP5, FEM1B, FLRT3, FOSL2, FOXQ1, FXYD3, GADD45B, GALK1, GJB2, GLI4, GLTP, GNL3, H1-0, H1-2, H2AC6, H2AC8, H2BC12, H2BC21, H2BC5, H3C4, HCFC1R1, HES1, HES2, HMGCR, HSPB1, ID1, ID2, ID3, IFFO2, IFRD1, INTS6, ITPKC, ITPRIP, JMJD7, JUNB, JUP, KCTD11, KDM7A, KLF3, KLF4, KLF5, KRABD2, KRT10, KRT16, KRT17, KRT6A, KRT6B, LAD1, LGALSL, LRRC24, LRSAM1, LYPD3, MAFB, MAPK15, MAPK6, MFSD11, MKNK2, MT1X, NAB2, NACA, NAMPT, NCOA7, NDRG1, NFE2L2, NFKBIA, NHSL3, NRARP, NUPR1, PCK2, PERP, PEX39, PGAM2, PHLDA3, PIM1, PKP1, PMAIP1, PNRC1, PPP1R15A, PTGS2, RAB11A, RAB26, RCC2, RGS2, RHOD, RND3, RNF225, RPL13A, RPL21, RPL23, RPL26, RPL27, RPL30, RPL35, RPL36A, RPL37, RPL41, RPL7, RPL9, RPS10, RPS12, RPS21, RPS23, RPS25, RPS27, RPS3A, RPS7, RPS9, SAT1, SERPINB2, SERPINB5, SERTAD1, SESN2, SIAH2, SLC25A25, SLC2A1, SLC38A2, SLPI, SNX32, SOWAHC, SPRR1B, SPRR2D, SPSB3, ST6GALNAC2, STC2, TACSTD2, TAS1R3, TEAD3, TENT5B, TLCD1, TM7SF2, TMEM40, TNNT2, TPT1, TRIM29, TSC22D3, TUBB2A, TUFT1, TYMP, UBC, UGCG, USP53, VEGFA, VPS9D1, ZFP36, ZNF513, ZNF750, ZSWIM4

Column: 41467_2022_32098_MOESM13_ESM.xlsx-Fig1k-Genes_Differentially_Expressed_3hr_KL; 41467_2022_32098_MOESM13_ESM.xlsx-Fig7f-KL_3hr_DE
Genes (186): ABL2, ADAMTS1, ADM, AHRR, ANKRD37, ARK2C, ARL5B, ASNS, ATF3, BAMBI, BBC3, BCDIN3D, BHLHE40, BMP2, BTG1, BTG2, C11orf68, C3orf52, CCL20, CD55, CDKN1A, CEBPB, CEBPD, CHAC1, CITED2, CLDN1, CLDN4, CLK1, CLU, COL1A2, CREBRF, CSF2, CSRNP1, CXCL1, CXCL2, CXCL3, CXCL5, CXCL8, CXCR1, DDIT3, DDIT4, DENND2C, DGAT2, DNAJB9, DUSP1, DUSP10, DUSP5, DUSP8, EDN1, EFNA1, EGR1, ELF3, EPHA2, ERRFI1, ETS2, FDXACB1, FOS, FOSB, FOSL1, FOSL2, FZD10, GABARAPL1, GADD45A, GADD45B, GSPT2, H1-2, H2AC6, H2BC21, HBEGF, HCAR2, HCAR3, HERPUD1, HES1, HMOX1, HOXA1, HOXC11, HS3ST1, HTR1B, IGFBP3, IL1A, IL1B, IL1RN, IL20, IL23A, IL24, IL36G, INHBA, INSIG1, IRF1, IRF6, JUN, JUNB, JUND, KBTBD7, KCTD11, KLF6, KLF9, KLHL24, KRT34, KRTAP2-3, LRAT, LURAP1L, MAFB, MAFF, MAFG, MAP3K8, MARS2, MAT2A, MCL1, MEGF8, MNT, MT1B, MT1E, MT1F, MT1G, MT1X, MXD1, NCOA7, NDRG1, NEDD9, NFIL3, NFKBIA, NFKBIZ, NOCT, NR1D1, NR4A1, NR4A2, NUAK2, OSER1, OTUD1, OTX1, OVOL1, PARD6B, PELI1, PER1, PFKFB3, PHLDA1, PIGA, PIK3IP1, PIM1, PIM3, PLAUR, PLK3, PMAIP1, PNRC1, PPP1R15A, PRDM1, PTGS2, RASGEF1B, RASSF9, RBM12B, RELT, RGS16, RNASEL, RND3, RNF227, RORA, RPUSD2, RRAD, RSRP1, S1PR5, SERPINB2, SESN2, SLC25A25, SLC2A3, SLC30A1, SLFN12, SOCS3, SQSTM1, STC2, TNFAIP3, TRIB1, TSC22D3, TXNIP, UBC, VEGFA, ZBTB2, ZBTB43, ZBTB45, ZC3H12A, ZFP36, ZFP36L1, ZNF165, ZNF460, ZNF483, ZNF750

Column: 41467_2022_32098_MOESM13_ESM.xlsx-Fig2d-KL_Differentially_Expressed; 41467_2022_32098_MOESM6_ESM.xlsx-24-hour_KL_DF_overlap-Supplementary_Data3_Genes_differentially_expressed_with_24-hour_KL_treatment
Caption: 945 downregulated genes (fold change ≥2, p < 0.05, two-tailed, Wald test, Supplementary Data **3**)  Supplementary Data 3
Genes (1821): A2ML1, AAAS, AADAT, AAK1, AARS1, AASS, ABCA12, ABCA3, ABCA7, ABCD1, ABCG1, ABHD14B, ABHD4, ABI3BP, ABL2, ABLIM2, ABLIM3, ABTB1, ABTB2, ACAD9, ACCS, ACD, ACP7, ACTA2, ACYP2, ADAMTS13, ADAMTS14, ADAMTS7, ADAMTSL4, ADAT2, ADCY4, ADCY7, ADGRG1, ADHFE1, ADISSP, ADM2, ADM5, ADORA2B, AGMAT, AGO4, AHNAK2, AIFM2, AKR1C1, AKR1C2, AKTIP, ALDH16A1, ALDH1A3, ALDH1B1, ALDH1L2, ALDH7A1, ALOX12B, ALOX15B, ALOXE3, ALS2CL, ALYREF, AMN, AMN1, AMOT, AMPD3, ANKLE1, ANLN, ANP32E, AOC2, AP5Z1, APH1B, APLN, APOBEC3B, APOO, ARC, ARFGEF3, ARHGAP11A, ARHGAP11B, ARHGAP19, ARHGAP27, ARHGAP31, ARHGAP33, ARHGDIB, ARHGEF19, ARHGEF2, ARHGEF26, ARHGEF37, ARHGEF39, ARL4C, ARL6IP1, ARL8B, ARMC6, ARSD, ASF1B, ASNS, ASPM, ASS1, ATAD2, ATAD3A, ATAD3B, ATAD5, ATF3, ATOSA, ATOSB, ATP12A, ATP23, ATP2B4, ATP2C2, ATP5MC1, ATP5MC3, ATP9A, ATPSCKMT, ATXN1, AUNIP, AURKA, AURKB, AVPI1, B3GNT3, B4GALNT2, B4GALNT4, BAMBI, BANF1, BARD1, BBC3, BBS12, BBS5, BCAS3, BCCIP, BCL2L1, BCL2L12, BCL2L2, BCLAF3, BDH1, BDKRB2, BEND3, BEX2, BEX4, BHLHE40, BHLHE41, BICDL2, BIRC3, BIRC5, BKGD, BLACAT1, BLM, BLTP3A, BLVRB, BMF, BMP2, BMP6, BNIP3L, BOP1, BORA, BRCA1, BRCA2, BRI3, BRI3BP, BRIP1, BRIX1, BTBD19, BTBD8, BTG1, BTG2, BUB1, BUB1B, BUD13, C10orf95, C15orf62, C18orf54, C1QBP, C1QTNF1, C1RL, C1orf116, C1orf210, C1orf54, C1orf74, C21orf58, C3, C4orf46, C5orf34, C6orf132, C7orf57, C9orf72, CACFD1, CACYBP, CALCOCO1, CALML3, CAMK4, CAPS, CARD6, CARS1, CASP4, CASP9, CASZ1, CAV1, CAVIN2, CBLB, CBR1, CBR3, CBX2, CBX3, CBX4, CBX5, CBX7, CCBE1, CCDC122, CCDC134, CCDC138, CCDC149, CCDC150, CCDC18, CCDC34, CCDC74A, CCDC77, CCDC80, CCDC92, CCL20, CCL5, CCN1, CCN2, CCNA1, CCNA2, CCNB1, CCNB2, CCND3, CCNE2, CCNF, CCNG2, CCNP, CCPG1, CCT2, CD320, CD55, CD68, CDC20, CDC25A, CDC25C, CDC45, CDC6, CDC7, CDCA2, CDCA3, CDCA4, CDCA5, CDCA7, CDCA7L, CDCA8, CDH24, CDK1, CDK2, CDK4, CDKL2, CDKL5, CDKN1A, CDKN1C, CDKN2B, CDKN2C, CDKN3, CDT1, CDYL2, CEACAM1, CEACAM19, CEBPB, CEBPG, CELSR3, CENPA, CENPE, CENPF, CENPH, CENPI, CENPK, CENPL, CENPM, CENPN, CENPO, CENPP, CENPQ, CENPS, CENPU, CENPW, CENPX, CEP128, CEP15, CEP152, CEP55, CEP72, CEP78, CERCAM, CFAP119, CFAP20DC, CFLAR, CGN, CHAC1, CHAC2, CHAF1A, CHAF1B, CHD2, CHEK1, CHEK2, CHMP4C, CHRNA5, CHST2, CHTF18, CIART, CIMAP1B, CIP2A, CIT, CKAP2, CKAP2L, CKS1B, CKS2, CLCF1, CLCN7, CLDN1, CLDN11, CLDN15, CLDN4, CLDN7, CLHC1, CLIC4, CLIP2, CLIP4, CLMN, CLN6, CLSPN, CLUH, CMYA5, CNPY4, CNTN1, CNTNAP2, COBL, COL18A1, COL1A2, COL22A1, COL4A1, COL4A2, COL4A4, COL5A2, COL8A1, COL8A2, COMMD4, COQ2, COQ3, CORO2B, COX6B2, CPA4, CPA6, CPAMD8, CPAP, CPEB2, CPEB3, CPEB4, CRAT, CRB3, CRCT1, CREBRF, CRY2, CRYBG2, CSE1L, CSF2, CSTB, CTF1, CTH, CTNNAL1, CTPS1, CTSD, CTSO, CTSS, CTU2, CWH43, CXCL16, CXCL2, CXCL3, CXCL5, CXCL8, CYB5D2, CYLD, CYP1A1, CYP1B1, CYP24A1, CYP2S1, CYP4F11, CYP4V2, CYSTM1, DAB2, DACT2, DAPK1, DBF4, DBF4B, DBNDD1, DBP, DCLRE1B, DCT, DCTPP1, DCUN1D3, DDAH1, DDIAS, DDIT3, DDIT4, DDN, DDX11, DDX39A, DDX60, DEK, DENND2A, DENND2C, DEPDC1, DEPDC1B, DEPDC7, DHCR24, DHDH, DHFR, DHRS3, DHX15, DHX37, DHX9, DIAPH3, DIXDC1, DLGAP5, DLL1, DMC1, DMPK, DMTN, DNA2, DNAAF19, DNAAF3, DNAJA1, DNAJB2, DNAJB9, DNAJC17, DNAJC9, DNASE1, DNHD1, DNMT1, DOCK10, DOCK4, DOCK9, DOK4, DONSON, DOP1B, DPF1, DPYSL3, DQX1, DSC2, DSCAM, DSCC1, DSG3, DSN1, DTL, DTYMK, DUOXA1, DUS4L-BCAP29, DUSP10, DUSP8, DUSP9, DUT, DYNC2I2, DYNLT3, DYRK1B, DYSF, DZIP1, E2F1, E2F2, E2F8, EARS2, EBNA1BP2, EBPL, ECI1, ECM2, ECT2, EDA2R, EDRF1, EED, EEIG1, EFCAB11, EFCAB13, EFEMP1, EFR3B, EHF, EIF4E3, EIF5A, ELAVL2, ELF3, ELOVL7, EMC9, EME1, ENC1, ENDOV, ENO2, ENOSF1, ENTPD2, EOMES, EPB41L4A, EPHB3, EPPK1, EPS8L1, ERBB3, ERCC6L, EREG, ERICH2, ERN1, ERVMER34-1, ESCO2, ESM1, ESPL1, ESR1, ESRP1, ESYT3, ETV1, EVL, EXO1, EXOSC2, EXOSC3, EXOSC5, EXOSC9, EXTL2, EZH1, EZH2, F12, FA2H, FAAP24, FADS3, FAM110C, FAM111B, FAM131A, FAM13A, FAM161A, FAM161B, FAM171A2, FAM180A, FAM216A, FAM50A, FANCA, FANCB, FANCC, FANCD2, FANCG, FANCI, FANCM, FASN, FASTKD3, FAXC, FBL, FBXL16, FBXL20, FBXO10, FBXO25, FBXO32, FBXO5, FBXW10B, FDXACB1, FEN1, FERMT1, FGF1, FGF2, FGFBP1, FGFR3, FGFR4, FH, FHL1, FHOD1, FHOD3, FIBIN, FICD, FIGNL1, FIRRM, FJX1, FLCN, FLNB, FLNC, FLVCR1, FMNL1, FN3K, FNBP1, FNDC4, FNIP1, FOLR3, FOXL2, FOXL2NB, FOXM1, FOXQ1, FRAS1, FST, FTH1, FTL, FUT2, FUT3, FXN, FXYD3, FYN, FZD2, G0S2, G2E3, GAA, GAB2, GABARAPL1, GADD45A, GALNT14, GARS1, GBP1, GCAT, GCLC, GCNT2, GCSH, GDF11, GDF15, GEMIN4, GEMIN5, GEMIN6, GEN1, GFPT1, GGCT, GGH, GGT1, GINS1, GINS2, GINS3, GINS4, GIPR, GJA5, GJB2, GJB4, GK, GLB1L2, GLI4, GLIPR2, GLRX, GLUL, GMIP, GMNN, GNB1L, GNG2, GOLT1A, GPAT2, GPAT3, GPR37, GPR63, GPRC5A, GPRC5C, GPRIN1, GPSM1, GPSM2, GPT2, GRB10, GREM1, GRHL1, GRHL3, GRIN3B, GRK6, GRWD1, GSAP, GSE1, GSTCD, GSTM4, GSTO1, GTPBP2, GTSE1, GULP1, H1-0, H1-2, H2AC25, H2AC6, H2AC8, H2AX, H2AZ1, H2AZ2, H2BC12, H2BC21, H2BC5, H2BC8, H4C8, HADH, HAP1, HAS3, HASPIN, HAT1, HAUS1, HAUS5, HAUS6, HAUS7, HAUS8, HBEGF, HBP1, HCAR3, HDAC11, HDAC5, HDAC9, HECW2, HELLS, HEPHL1, HES2, HGSNAT, HHIPL1, HID1, HINT3, HIPK2, HIVEP1, HJURP, HKDC1, HMBS, HMG20B, HMGB1, HMGB2, HMGCL, HMGCS1, HMGN2, HMGN3, HMGN5, HMMR, HMOX1, HNRNPA2B1, HNRNPAB, HNRNPC, HNRNPD, HNRNPDL, HNRNPL, HNRNPM, HNRNPR, HPDL, HROB, HS1BP3, HSD17B14, HSD17B2, HSP90AA1, HSP90AB1, HSPA13, HSPA2, HSPA8, HSPBAP1, HSPE1, HYLS1, ICA1, ICAM1, ID3, IDUA, IFI44, IFI44L, IFIT1, IFIT3, IFIT5, IFITM1, IFRD1, IFRD2, IGF2R, IGFBP2, IGFBP3, IGFL1, IGSF22, IKBIP, IL13RA2, IL1A, IL1B, IL1R2, IL1RN, IL32, IL33R, IL36B, IL36G, IL36RN, IL7R, INA, INAFM1, INAVA, INCENP, INHBA, INPP5D, INSR, IPO4, IPO9, IQANK1, IQGAP3, IRAK2, IRF5, IRF6, IRS1, IRS2, ISG15, ISG20, ISM1, ISOC2, ITGA4, ITGA5, ITGB2, ITGB3BP, ITGB6, ITM2A, ITPKC, IVNS1ABP, JADE1, JAG2, JARID2, JHY, JMJD8, JMY, JUP, KANSL1, KANSL1L, KAT2A, KCNAB2, KCNG1, KCNJ15, KCNJ5, KCNK1, KCNQ5, KCTD11, KCTD13, KDM6B, KDM7A, KHNYN, KHSRP, KIAA1614, KIF11, KIF13B, KIF14, KIF15, KIF18A, KIF18B, KIF20A, KIF20B, KIF21B, KIF22, KIF23, KIF24, KIF26A, KIF26B, KIF2C, KIF4A, KIF4B, KLF12, KLF3, KLF5, KLF9, KLHDC4, KLHDC7B, KLHL13, KLHL24, KLHL28, KLK10, KLK11, KLK7, KLK9, KNL1, KNSTRN, KNTC1, KPNA2, KPNA7, KREMEN2, KRT13, KRT15, KRT19, KRT222, KRT33B, KRT34, KRT4, KRT5, KRT6B, KRT80, KYNU, L1CAM, L3MBTL4, LACC1, LAMA1, LAMA3, LAMB2, LAMB3, LAMC2, LAMP3, LAP3, LAPTM4B, LARGE2, LARP6, LAS1L, LBH, LBR, LBX2, LCN2, LCP1, LDAF1, LDHB, LFNG, LGI2, LHFPL2, LHX5, LIG1, LIN9, LLGL2, LMF1, LMNB1, LMNB2, LMO4, LMO7, LOC728392, LPCAT3, LRAT, LRFN1, LRIG3, LRP1, LRP10, LRP11, LRP3, LRP4, LRR1, LRRC20, LRRC34, LRRC45, LRRC49, LRRC56, LRRC75B, LRRC8B, LRRCC1, LRRN1, LRRN4, LSM3, LSM5, LSM6, LSM7, LTB4R2, LTBP1, LURAP1L, LY96, LYAR, LYPD6, LYRM1, LYRM7, LYST, LZTS1, LZTS3, MAB21L4, MAD2L1, MAF, MAFB, MAFF, MAGI2, MAGOHB, MAOA, MAP1B, MAP1LC3A, MAP1LC3B, MAP1LC3B2, MAP2, MAP3K14, MAP3K7CL, MAPK8IP2, MARCO, MARF1, MAST3, MAST4, MASTL, MCM10, MCM2, MCM3, MCM4, MCM5, MCM6, MCM7, MCM8, MCMBP, MCTP1, MDM2, MED30, MEGF6, MEIS3, MELK, MEST, METRNL, METTL1, METTL25B, MEX3A, MGAT4A, MIA2, MID2, MIF4GD, MINDY2, MIS18A, MIS18BP1, MIX23, MKI67, MKNK2, MMACHC, MME, MMP1, MMP10, MMP19, MMP25, MMP28, MMP9, MMS22L, MND1, MNS1, MOAP1, MOB3B, MORN4, MPHOSPH9, MPP1, MPP4, MPZL3, MR1, MRAS, MRE11, MRPL1, MRPL11, MRPL12, MRPL16, MRPL17, MRPL20, MRPS28, MRTO4, MSH2, MSH6, MT1E, MT1F, MT1G, MT1X, MT2A, MTARC1, MTBP, MTFR2, MTHFD1, MTHFD2L, MTHFR, MTMR3, MTSS1, MUC1, MUC20, MX1, MX2, MXD1, MXD3, MXD4, MXI1, MXRA5, MYBBP1A, MYBL1, MYBL2, MYCL, MYH10, MYH15, MYO15B, MYO19, MYO5B, MYO5C, NASP, NAT10, NATD1, NCAPD2, NCAPD3, NCAPG, NCAPG2, NCAPH, NCAPH2, NCF2, NCOA1, NCOA7, NDC1, NDC80, NDRG1, NDRG4, NDUFAF4, NECTIN4, NEDD9, NEIL3, NEK2, NEMP1, NEMP2, NETO2, NEURL1, NEXN, NFATC2, NFE2L1, NFKB2, NFKBIZ, NIBAN1, NID2, NIPA1, NLRP1, NLRP10, NME1, NME2, NMU, NOC3L, NOD2, NOG, NOL11, NOL4L, NOL6, NOP16, NOP56, NOTCH3, NPAS1, NPAS2, NPC1, NPDC1, NPM1, NPM3, NPR2, NR1D1, NR1D2, NR4A1, NRBF2, NRCAM, NREP, NRG1, NRGN, NRIP3, NRK, NRP1, NSD2, NSMCE4A, NSUN7, NTHL1, NTN4, NUCKS1, NUCLEOLIN, NUDT1, NUDT15, NUF2, NUP107, NUP205, NUP35, NUP37, NUP62, NUP85, NUP93, NUPR1, NUSAP1, OAS1, OAS2, OAS3, OCLN, ODF2, OIP5, OLFML3, OPLAH, OPTN, ORAI3, ORC1, ORC6, OSBP2, OSCAR, OSGEP, OSGIN1, OSMR, OSTM1, OVOL1, OXCT1, P2RX4, P3H3, P4HA2, P4HTM, PA2G4, PABIR2, PABPC4L, PADI2, PAGR1, PAICS, PAMR1, PANX2, PAOX, PAPPA2, PARD3B, PARP1, PARP2, PARP9, PARPBP, PASK, PAX8, PAXIP1, PBK, PBLD, PBX4, PBXIP1, PCDH1, PCDHAC2, PCDHGA12, PCDHGB7, PCK2, PCLAF, PCLO, PCMTD1, PCNA, PCNX2, PDCD4, PDE2A, PDSS1, PDXP, PEG10, PELI2, PER2, PER3, PFAS, PFKFB2, PFKFB3, PFKM, PGAM5, PGP, PGPEP1, PHB1, PHF19, PHF24, PHLDA1, PHLDA3, PHLDB1, PHYKPL, PIF1, PIK3AP1, PIK3C2G, PIK3IP1, PIMREG, PITPNM3, PKD1, PKIA, PKIB, PKMYT1, PKN1, PKN3, PLA2G4C, PLA2G4F, PLAAT3, PLAC1, PLAUR, PLCD1, PLCD4, PLCG2, PLCXD2, PLEKHA4, PLEKHA7, PLEKHF1, PLEKHG1, PLEKHM1, PLEKHN1, PLK1, PLK2, PLK4, PLPP1, PLS1, PLXNA3, PNKD, PNLIPRP3, PNPLA8, PNPT1, PNRC1, POC1A, PODXL, PODXL2, POLA1, POLA2, POLD1, POLD2, POLD3, POLD4, POLE, POLE2, POLE3, POLQ, POLR1G, POLR2H, POLR3G, POLR3H, POLR3K, POP1, POP7, POU2F2, PPARA, PPIH, PPL, PPP1R14A, PPP1R15A, PPP1R3B, PPP2R2C, PPP2R5B, PPP4R4, PPP5C, PRADC1, PRC1, PRDM1, PRICKLE1, PRIM1, PRIM2, PRKAB2, PRKDC, PRMT1, PRMT7, PROB1, PRPF31, PRPS1, PRPS2, PRR11, PRR15, PRSS21, PRSS22, PRSS8, PRTFDC1, PRUNE2, PRX, PSAT1, PSIP1, PSMC3IP, PSRC1, PTGER4, PTGS2, PTHLH, PTK6, PTMA, PTP4A3, PTPRH, PTPRM, PTPRR, PTTG1, PUM3, PYCR3, QPCT, QTRT1, RAB11FIP4, RAB3IL1, RAB6A, RAB6D, RAB9A, RACGAP1, RAD18, RAD51, RAD51AP1, RAD51C, RAD54B, RAD54L, RAET1G, RAET1L, RALGPS1, RANBP1, RAP1GAP, RASGEF1B, RASSF5, RASSF6, RBBP7, RBCK1, RBL1, RBM14, RCC1, RECQL4, RELB, RESF1, REXO5, RFC2, RFC3, RFC4, RFC5, RFWD3, RGS3, RGS4, RHBDL1, RHBDL2, RHCG, RHOF, RHPN2, RIDA, RIGI, RIOK3, RIT1, RMI1, RMI2, RNASE7, RNASEH2A, RNASEH2C, RND1, RND3, RNF103, RNF112, RNF208, RNF223, RNF227, RNF26, RNPEPL1, ROBO4, ROR1, RPA1, RPA2, RPA3, RPGRIP1L, RPL22L1, RPL39L, RPS6KA2, RRAD, RRAGC, RRAGD, RRM1, RRM2, RSPH3, RTN4RL1, RUBCNL, RUMY2, RUNDC3A, RUSC2, RUVBL1, RUVBL2, RWDD2A, S100A2, S1PR3, S1PR5, SAA1, SAAL1, SACK1D, SACK1E, SAE1, SAMD1, SAMD12, SAMHD1, SAP30, SAPCD2, SARS1, SASS6, SAT1, SATB1, SATB2, SCARA3, SCARB1, SCEL, SCFD2, SCLT1, SCN3B, SCN9A, SCNN1D, SDF2L1, SDK1, SDR16C5, SDSL, SEL1L3, SELPLG, SEMA3B, SEMA3D, SEPHS1, SERBP1, SERPINB1, SERPINB2, SERPINB9, SERPING1, SERTAD4, SESN2, SETMAR, SEZ6L2, SFXN2, SGO1, SGO2, SGPP2, SGTB, SH3BP1, SH3BP2, SH3KBP1, SH3PXD2A, SHC2, SHCBP1, SHISA4, SHMT1, SHPK, SIGIRR, SIVA1, SKA1, SKA3, SKIC8, SKP2, SLAMF7, SLC10A2, SLC12A6, SLC16A3, SLC16A7, SLC16A9, SLC17A5, SLC19A1, SLC1A3, SLC1A4, SLC22A15, SLC25A10, SLC25A19, SLC27A5, SLC28A3, SLC29A1, SLC29A4, SLC2A12, SLC2A3, SLC35D2, SLC35F4, SLC39A8, SLC41A2, SLC43A3, SLC45A3, SLC49A4, SLC4A5, SLC4A8, SLC5A1, SLC5A6, SLC66A1, SLC67A1, SLC6A20, SLC6A9, SLC7A11, SLC9A2, SLF1, SLFN13, SLFN5, SLIRP, SLPI, SMC1A, SMC2, SMC4, SMCO2, SMIM14, SMOX, SMPD1, SMPD4, SNRNP25, SNRNP70, SNRPA1, SNRPB, SNRPD1, SNRPE, SNRPF, SNRPG, SNX24, SOCS1, SORD, SORT1, SOS2, SOX2, SP110, SPA17, SPAG5, SPARC, SPATA18, SPATA33, SPC24, SPC25, SPDL1, SPIRE1, SPOCD1, SPPL2A, SPRR1B, SPRR2A, SPRR2D, SPRR2F, SQSTM1, SRM, SRRT, SRSF1, SRSF2, SRSF3, SRSF6, SRSF7, SSRP1, ST3GAL5, ST6GALNAC2, STAC, STAMBPL1, STARD13, STAT1, STAT5A, STC2, STEAP4, STIL, STMN1, STMN3, STXBP6, SULT2B1, SUPT16H, SUV39H1, SUV39H2, SYN1, SYNE1, SYNE2, SYNE3, SYNE4, SYNGR3, SYNPO, SYT14, SYT16, SYT7, SYT8, SYTL3, TACC3, TADA2B, TAF5, TBCD, TCOF1, TCP11L2, TDP1, TEAD2, TEC, TEDC1, TEDC2, TEF, TELO2, TENM2, TENT5A, TEX30, TFAM, TFAP4, TFDP1, TFRC, THAP8, THBS1, THBS2, THEM4, THNSL2, THOC1, THOC3, THOC6, THOP1, TICRR, TIMELESS, TIMM10, TIMM21, TIMP2, TINCR, TINF2, TIPE1, TIPIN, TK1, TLCD2, TM4SF19, TMC4, TMC6, TMC7, TMEM109, TMEM125, TMEM132B, TMEM14A, TMEM160, TMEM171, TMEM177, TMEM201, TMEM237, TMEM255B, TMEM265, TMEM38A, TMEM45A, TMEM45B, TMEM61, TMEM80, TMEM8B, TMEM92, TMEM97, TMPO, TMPRSS11B, TMPRSS4, TMT1A, TMTC1, TNFAIP2, TNFAIP3, TNFRSF10C, TNFRSF14, TNFSF15, TNIP1, TNNI2, TOE1, TOM1, TOMM40, TOMM5, TOMM6, TONSL, TOP2A, TOPBP1, TOX3, TP53AIP1, TP53INP1, TP53INP2, TPM2, TPP1, TPPP, TPX2, TRA2B, TRAF1, TRAIP, TRANK1, TRDMT1, TRIB1, TRIB2, TRIB3, TRIM14, TRIM59, TRIM8, TRIP13, TRMT10C, TRMT61A, TRNP1, TROAP, TRPM4, TRPV3, TSC22D3, TSEN2, TSEN34, TSGA10, TSLP, TSPAN1, TSPYL2, TTC39A, TTC9, TTF2, TTI1, TTK, TTLL1, TUB, TUBA1B, TUBA1C, TUBB, TUBB4B, TUBG1, TUBGCP4, TUBGCP5, TULP4, TXNRD1, TYMP, TYMS, TYR, UBE2C, UBE2H, UBE2S, UBE2T, UBL3, UBR7, UBXN11, UBXN8, UCHL5, UHRF1, ULBP1, ULBP2, ULK1, UMPS, UNC13D, UNC5B, UNG, UPP1, URB2, UROS, USP1, USP13, USP18, UST, UTP20, VEGFA, VGF, VGLL3, VLDLR, VPS9D1, VRK1, VSNL1, VWA5A, WARS1, WASL, WDCP, WDHD1, WDR4, WDR45, WDR62, WDR76, WDR77, WDR90, WEE1, WFDC2, WFDC5, WIPI1, WNK4, WNT10B, WNT9A, WRAP53, XBP1, XRCC2, XRCC3, XRCC4, XYLB, YEATS4, YPEL2, YPEL3, YPEL5, ZBTB20, ZBTB43, ZC3H6, ZC4H2, ZCWPW1, ZDBF2, ZEB1, ZER1, ZFAND3, ZFHX2, ZFP36, ZFTRAF1, ZFYVE1, ZGRF1, ZMYND15, ZNF100, ZNF114, ZNF160, ZNF185, ZNF257, ZNF273, ZNF319, ZNF367, ZNF385C, ZNF419, ZNF425, ZNF43, ZNF461, ZNF488, ZNF492, ZNF501, ZNF511, ZNF524, ZNF528, ZNF530, ZNF578, ZNF600, ZNF610, ZNF680, ZNF724, ZNF732, ZNF750, ZNF773, ZNF83, ZNF841, ZNF844, ZNF85, ZNF862, ZNF90, ZP4, ZSCAN18, ZSWIM4, ZSWIM8, ZWILCH, ZWINT, ZXDA, ZXDB

Column: 41467_2022_32098_MOESM13_ESM.xlsx-Fig2d-DF_KL_Overlap
Genes (1229): A2ML1, AAAS, AADAT, AASS, ABCA12, ABCA3, ABCG1, ABHD4, ABI3BP, ABLIM2, ABLIM3, ABTB2, ACD, ACP7, ACTA2, ACYP2, ADAMTS13, ADAMTS14, ADAMTSL4, ADGRG1, ADHFE1, ADISSP, ADM2, ADM5, ADORA2B, AGMAT, AHNAK2, AKR1C1, AKR1C2, AKTIP, ALDH1B1, ALOX12B, ALOX15B, ALOXE3, ALS2CL, ALYREF, AMN, AMN1, AMPD3, ANKLE1, ANLN, ANP32E, APLN, APOBEC3B, ARFGEF3, ARHGAP11A, ARHGAP11B, ARHGAP19, ARHGAP27, ARHGAP33, ARHGDIB, ARHGEF2, ARHGEF37, ARHGEF39, ARL4C, ARL8B, ASF1B, ASNS, ASPM, ASS1, ATAD2, ATAD3A, ATAD3B, ATAD5, ATF3, ATOSA, ATOSB, ATP12A, ATP2B4, ATP2C2, ATXN1, AUNIP, AURKA, AURKB, AVPI1, B4GALNT2, BAMBI, BANF1, BARD1, BBC3, BBS5, BCL2L12, BCL2L2, BDH1, BEND3, BEX2, BICDL2, BIRC5, BKGD, BLACAT1, BLM, BLVRB, BMF, BMP2, BMP6, BNIP3L, BOP1, BORA, BRCA1, BRCA2, BRI3BP, BRIP1, BTG1, BTG2, BUB1, BUB1B, BUD13, C10orf95, C15orf62, C18orf54, C1QTNF1, C1orf210, C1orf54, C21orf58, C4orf46, C5orf34, C6orf132, C7orf57, C9orf72, CACFD1, CACYBP, CALCOCO1, CALML3, CAMK4, CAPS, CASP4, CASZ1, CAV1, CBR1, CBR3, CBX2, CBX4, CBX5, CBX7, CCBE1, CCDC134, CCDC150, CCDC18, CCDC34, CCDC74A, CCDC77, CCL20, CCL5, CCN1, CCN2, CCNA1, CCNA2, CCNB1, CCNB2, CCND3, CCNF, CCPG1, CD320, CD55, CD68, CDC20, CDC25A, CDC45, CDC6, CDC7, CDCA2, CDCA3, CDCA5, CDCA7, CDCA7L, CDCA8, CDK2, CDKL2, CDKN1A, CDKN1C, CDKN2B, CDT1, CDYL2, CEACAM1, CEACAM19, CEBPB, CEBPG, CENPA, CENPF, CENPH, CENPI, CENPM, CENPO, CENPW, CEP128, CEP152, CEP55, CEP72, CEP78, CERCAM, CFLAR, CGN, CHAC1, CHAF1A, CHAF1B, CHEK1, CHEK2, CHMP4C, CHRNA5, CHTF18, CIART, CIMAP1B, CIP2A, CIT, CKAP2, CKAP2L, CLCF1, CLDN1, CLDN11, CLDN4, CLHC1, CLIP4, CLMN, CLN6, CLSPN, CMYA5, COBL, COL1A2, COL22A1, COL4A1, COL4A2, COL4A4, COL5A2, COL8A1, COMMD4, CORO2B, CPA4, CPA6, CPAMD8, CPAP, CPEB2, CPEB3, CPEB4, CRAT, CRB3, CRCT1, CREBRF, CRYBG2, CSF2, CSTB, CTH, CTNNAL1, CTPS1, CTSD, CTSO, CWH43, CXCL2, CXCL3, CXCL5, CYB5D2, CYLD, CYP1B1, CYP24A1, CYP2S1, CYP4V2, CYSTM1, DAB2, DACT2, DAPK1, DBF4, DBF4B, DBNDD1, DBP, DCLRE1B, DCTPP1, DCUN1D3, DDAH1, DDIAS, DDIT3, DDIT4, DDN, DDX11, DDX39A, DENND2A, DENND2C, DEPDC1, DHCR24, DHDH, DHFR, DHRS3, DHX37, DHX9, DLGAP5, DLL1, DMC1, DNA2, DNAJB2, DNAJB9, DNAJC9, DNMT1, DOCK10, DOCK4, DOK4, DONSON, DOP1B, DPF1, DPYSL3, DQX1, DSC2, DSCAM, DSCC1, DSG3, DTL, DTYMK, DUOXA1, DUS4L-BCAP29, DUSP10, DUSP9, DYNLT3, DYRK1B, DYSF, DZIP1, E2F8, EARS2, EBNA1BP2, EBPL, ECM2, ECT2, EEIG1, ELAVL2, ELF3, ELOVL7, EME1, ENC1, ENDOV, ENO2, ENTPD2, EOMES, EPB41L4A, EPHB3, EPPK1, EPS8L1, ERBB3, ERCC6L, EREG, ERN1, ERVMER34-1, ESCO2, ESM1, ESPL1, ESRP1, ESYT3, ETV1, EXO1, EXOSC2, EXOSC9, EXTL2, EZH2, FA2H, FAAP24, FAM111B, FAM131A, FAM161A, FAM180A, FANCA, FANCB, FANCC, FANCD2, FANCG, FANCI, FANCM, FASN, FAXC, FBL, FBXL20, FBXO25, FBXO32, FBXO5, FDXACB1, FEN1, FERMT1, FGF1, FGF2, FGFBP1, FGFR3, FHL1, FHOD1, FHOD3, FIBIN, FIGNL1, FIRRM, FJX1, FLCN, FLNB, FLNC, FLVCR1, FNIP1, FOXL2, FOXL2NB, FOXM1, FOXQ1, FRAS1, FST, FUT2, FUT3, FXN, FXYD3, FZD2, G0S2, GAA, GAB2, GABARAPL1, GALNT14, GCAT, GCSH, GDF11, GDF15, GEMIN4, GEMIN5, GEN1, GGCT, GGH, GGT1, GINS1, GINS2, GINS3, GINS4, GIPR, GJB2, GK, GLI4, GLRX, GLUL, GNG2, GPAT2, GPR63, GPSM1, GPT2, GRB10, GREM1, GRHL1, GRHL3, GRIN3B, GRK6, GRWD1, GSE1, GSTCD, GSTO1, GTPBP2, GTSE1, GULP1, H1-0, H1-2, H2AC25, H2AC6, H2AC8, H2AX, H2AZ2, H2BC12, H2BC21, H2BC5, H2BC8, H4C8, HAP1, HAS3, HASPIN, HAUS5, HAUS6, HAUS7, HAUS8, HBP1, HCAR3, HDAC11, HDAC5, HELLS, HES2, HGSNAT, HHIPL1, HID1, HINT3, HJURP, HKDC1, HMGB1, HMGCL, HMGCS1, HMGN2, HMOX1, HNRNPA2B1, HNRNPAB, HNRNPD, HNRNPM, HNRNPR, HPDL, HROB, HSD17B14, HSP90AB1, HSPA13, HSPA8, HSPBAP1, ID3, IDUA, IFI44, IFI44L, IFIT1, IFIT3, IFRD1, IFRD2, IGFBP2, IGFBP3, IGFL1, IGSF22, IKBIP, IL1A, IL1B, IL1R2, IL1RN, IL32, IL36B, IL36G, IL36RN, IL7R, INA, INAFM1, INAVA, INCENP, INHBA, IPO4, IPO9, IQANK1, IQGAP3, IRF5, ITGA4, ITGA5, ITGB2, ITGB6, ITPKC, JMY, JUP, KANSL1L, KCNAB2, KCNG1, KCNJ15, KCNJ5, KCNK1, KCNQ5, KCTD11, KDM7A, KHSRP, KIF11, KIF13B, KIF14, KIF15, KIF18B, KIF20A, KIF20B, KIF21B, KIF22, KIF23, KIF24, KIF2C, KIF4A, KIF4B, KLF3, KLF5, KLF9, KLHDC7B, KLHL13, KLHL24, KLHL28, KLK10, KLK11, KLK7, KLK9, KNL1, KNSTRN, KNTC1, KPNA2, KPNA7, KRT13, KRT15, KRT4, KRT6B, KRT80, L1CAM, L3MBTL4, LACC1, LAMA1, LAMA3, LAMB2, LAMB3, LAMC2, LAP3, LARGE2, LAS1L, LBH, LBR, LCN2, LCP1, LDAF1, LHFPL2, LIG1, LLGL2, LMF1, LMNB1, LMNB2, LMO4, LMO7, LPCAT3, LRAT, LRFN1, LRIG3, LRP1, LRP11, LRRC20, LRRC34, LRRC49, LRRC56, LRRC8B, LRRN1, LRRN4, LSM6, LTB4R2, LURAP1L, LYAR, LYPD6, LYST, LZTS1, LZTS3, MAB21L4, MAD2L1, MAF, MAFB, MAFF, MAGI2, MAP1B, MAP1LC3A, MAP2, MAP3K7CL, MAPK8IP2, MARCO, MASTL, MCM10, MCM2, MCM3, MCM4, MCM5, MCM6, MCM7, MCM8, MCMBP, MCTP1, MEGF6, MEIS3, MELK, MEST, METRNL, METTL1, METTL25B, MEX3A, MGAT4A, MIA2, MID2, MIF4GD, MINDY2, MIS18A, MIS18BP1, MKI67, MKNK2, MMACHC, MME, MMP10, MMP19, MMP28, MMP9, MMS22L, MNS1, MOAP1, MOB3B, MPHOSPH9, MPP1, MPP4, MPZL3, MR1, MRPL16, MRTO4, MSH2, MSH6, MT1E, MT1F, MT1G, MT1X, MT2A, MTARC1, MTBP, MTFR2, MTHFD1, MTHFR, MTSS1, MUC1, MUC20, MXD1, MXD4, MXI1, MXRA5, MYBBP1A, MYBL1, MYBL2, MYCL, MYH10, MYH15, MYO15B, MYO5B, NASP, NAT10, NATD1, NCAPD2, NCAPD3, NCAPG, NCAPG2, NCAPH, NCF2, NCOA1, NCOA7, NDC1, NDC80, NDRG1, NDRG4, NECTIN4, NEDD9, NEIL3, NEK2, NEMP1, NEMP2, NETO2, NEURL1, NEXN, NFATC2, NFKB2, NLRP10, NMU, NOD2, NOG, NOL6, NOP56, NOTCH3, NPAS1, NPDC1, NPM3, NPR2, NR4A1, NRBF2, NRCAM, NREP, NRG1, NRGN, NRIP3, NRP1, NSD2, NTHL1, NTN4, NUCLEOLIN, NUDT1, NUP107, NUP205, NUP62, NUP85, NUP93, NUPR1, NUSAP1, OAS1, OAS2, OAS3, OCLN, ODF2, OLFML3, OPTN, ORC1, ORC6, OSGEP, OSTM1, OVOL1, P3H3, P4HTM, PA2G4, PADI2, PAICS, PAMR1, PAOX, PARP1, PARP2, PARPBP, PASK, PAX8, PBK, PBX4, PBXIP1, PCDH1, PCDHAC2, PCDHGB7, PCK2, PCMTD1, PCNA, PDCD4, PDE2A, PDSS1, PDXP, PEG10, PELI2, PFAS, PFKFB2, PGPEP1, PHF19, PHLDA1, PHLDA3, PHLDB1, PHYKPL, PIF1, PIK3AP1, PIK3IP1, PIMREG, PITPNM3, PKIB, PKMYT1, PKN3, PLA2G4F, PLAUR, PLCD1, PLEKHA7, PLEKHG1, PLEKHN1, PLK1, PLK4, PNLIPRP3, PNPLA8, PNPT1, PNRC1, POC1A, PODXL, PODXL2, POLA1, POLA2, POLD1, POLD2, POLD3, POLD4, POLE, POLE2, POLE3, POLQ, POLR1G, POLR3K, POP1, POU2F2, PPIH, PPL, PPP1R14A, PPP1R15A, PPP1R3B, PPP2R2C, PPP5C, PRADC1, PRC1, PRDM1, PRIM1, PRIM2, PRKDC, PRMT1, PRMT7, PROB1, PRPF31, PRPS1, PRR11, PRSS21, PRSS22, PRSS8, PRTFDC1, PRUNE2, PRX, PSIP1, PSMC3IP, PSRC1, PTGER4, PTGS2, PTHLH, PTK6, PTP4A3, PYCR3, QPCT, RAB3IL1, RAB6A, RAB9A, RACGAP1, RAD18, RAD51, RAD54B, RAD54L, RAET1G, RAET1L, RALGPS1, RANBP1, RAP1GAP, RASGEF1B, RASSF5, RBBP7, RBL1, RBM14, RECQL4, RELB, REXO5, RFC2, RFC3, RFC4, RFC5, RFWD3, RGS3, RGS4, RHBDL1, RHBDL2, RHCG, RHOF, RIOK3, RIT1, RMI1, RNASE7, RNASEH2A, RNASEH2C, RND1, RND3, RNF103, RNF112, RNF208, RNF223, RNF227, RNF26, ROBO4, RPA2, RPGRIP1L, RPS6KA2, RRAD, RRAGD, RRM1, RRM2, RSPH3, RUBCNL, RUMY2, RUNDC3A, RUSC2, RUVBL1, S100A2, S1PR3, SAAL1, SACK1D, SACK1E, SAMHD1, SASS6, SAT1, SATB1, SCARB1, SCEL, SCFD2, SCN3B, SCNN1D, SDF2L1, SDK1, SDR16C5, SDSL, SELPLG, SEMA3D, SEPHS1, SERPINB1, SERPINB2, SERPINB9, SERTAD4, SESN2, SEZ6L2, SFXN2, SGO1, SGPP2, SGTB, SH3BP2, SH3KBP1, SHC2, SHCBP1, SHMT1, SIGIRR, SKA1, SKA3, SKP2, SLAMF7, SLC10A2, SLC12A6, SLC16A7, SLC16A9, SLC17A5, SLC19A1, SLC22A15, SLC25A19, SLC28A3, SLC29A1, SLC29A4, SLC2A12, SLC2A3, SLC35D2, SLC35F4, SLC41A2, SLC43A3, SLC45A3, SLC4A5, SLC4A8, SLC5A1, SLC5A6, SLC67A1, SLC6A20, SLC6A9, SLC7A11, SLF1, SLFN13, SLFN5, SLPI, SMC1A, SMC2, SMC4, SMCO2, SMIM14, SMPD1, SMPD4, SNRNP25, SNRNP70, SNRPF, SOCS1, SORT1, SOX2, SPAG5, SPARC, SPATA33, SPC24, SPC25, SPDL1, SPOCD1, SPRR1B, SPRR2A, SPRR2D, SRM, SRRT, SRSF1, SRSF2, SSRP1, ST3GAL5, ST6GALNAC2, STAMBPL1, STARD13, STAT5A, STC2, STEAP4, STIL, STMN1, STMN3, STXBP6, SULT2B1, SUPT16H, SUV39H1, SUV39H2, SYN1, SYNE1, SYNE3, SYNE4, SYNPO, SYT7, SYT8, TACC3, TAF5, TBCD, TCOF1, TCP11L2, TDP1, TEAD2, TEC, TEDC1, TEDC2, TEF, TELO2, TENT5A, TFAP4, TFRC, THAP8, THBS1, THBS2, THEM4, THOP1, TICRR, TIMELESS, TIMM21, TIMP2, TINCR, TIPE1, TIPIN, TK1, TLCD2, TMC4, TMC6, TMC7, TMEM125, TMEM132B, TMEM171, TMEM177, TMEM201, TMEM265, TMEM38A, TMEM45A, TMEM45B, TMEM80, TMEM8B, TMEM92, TMEM97, TMPO, TMPRSS4, TMT1A, TMTC1, TNFAIP2, TNFAIP3, TNFSF15, TOE1, TOM1, TOMM40, TONSL, TOP2A, TOPBP1, TOX3, TP53AIP1, TP53INP1, TP53INP2, TPM2, TPPP, TPX2, TRA2B, TRAIP, TRANK1, TRDMT1, TRIB2, TRIM14, TRIP13, TROAP, TRPM4, TRPV3, TSC22D3, TSGA10, TSLP, TSPAN1, TTC39A, TTC9, TTF2, TTI1, TTLL1, TUB, TUBA1B, TUBB, TUBB4B, TUBGCP4, TUBGCP5, TXNRD1, TYMP, TYMS, UBE2C, UBE2S, UBE2T, UBL3, UBR7, UHRF1, ULBP1, ULK1, UNC13D, UNC5B, UNG, URB2, USP13, UTP20, VEGFA, VGF, VGLL3, VLDLR, VPS9D1, VRK1, VSNL1, VWA5A, WARS1, WASL, WDCP, WDHD1, WDR4, WDR76, WDR77, WDR90, WFDC5, WIPI1, WNK4, WNT10B, WNT9A, WRAP53, XRCC2, XRCC3, XYLB, YPEL2, YPEL3, YPEL5, ZBTB20, ZBTB43, ZC3H6, ZER1, ZFP36, ZFTRAF1, ZFYVE1, ZGRF1, ZNF185, ZNF257, ZNF367, ZNF385C, ZNF419, ZNF425, ZNF461, ZNF492, ZNF524, ZNF530, ZNF600, ZNF610, ZNF724, ZNF732, ZNF750, ZNF773, ZNF83, ZNF841, ZNF844, ZNF862, ZNF90, ZP4, ZSCAN18, ZSWIM4, ZSWIM8, ZWILCH, ZWINT
